Paper: PMC9008048 (part 2 of 5)
Gene lists read by software from the paper's tables and supplementary files (Rummagene). Names were converted to human gene symbols, whatever the organism studied; row order is not kept.

Column: 41467_2022_29516_MOESM20_ESM.xlsx-Sheet1-ScRNAseq_Luminal_Breast_Cancer_DEG_per_cluster
Caption: Supplementary Fig. 14A, Supplementary Data 16; Luminal breast cancer (Supplementary Fig. 14B, Supplementary Data **17**)  Supplementary Data 17
Genes (1768): A1BG, A2M, ABCA5, ABCE1, ABCG1, ABHD12, ABHD15, ABI3, ABL2, ABRACL, ACAP1, ACAP2, ACHE, ACO2, ACOT9, ACP5, ACSL3, ACTB, ACTG1, ACTN1, ACTN4, ACTR3, ADA, ADA2, ADAM17, ADAM19, ADAM28, ADAM8, ADAP2, ADGRE2, ADGRE5, ADISSP, AGPAT5, AHCTF1, AHCYL1, AHI1, AHNAK, AHR, AIF1, AKAP13, AKAP9, AKIRIN1, AKNA, AKR1A1, AKR1B1, AKR7A2, ALCAM, ALDH2, ALDH3B1, ALDOA, ALG2, ALOX5, ALOX5AP, AMPD2, AMZ2, ANAPC16, ANKLE2, ANKRD11, ANKRD13A, ANKRD13D, ANKRD22, ANKRD28, ANKRD33B, ANKRD36C, ANP32B, ANTXR2, ANXA1, ANXA2, ANXA4, ANXA5, ANXA6, ANXA7, AP1S2, AP2M1, AP2S1, AP3S1, APBB1IP, APEX1, APLP2, APMAP, APOBEC3A, APOBEC3G, APOC1, APOE, APP, AQP9, ARAP2, AREG, ARF3, ARF6, ARFGAP3, ARHGAP10, ARHGAP18, ARHGDIA, ARHGDIB, ARID3A, ARID3B, ARL4A, ARL4C, ARL6IP1, ARL6IP5, ARMCX3, ARPC1B, ARPC2, ARPC3, ARPC4, ARPC5, ARPC5L, ASAH1, ASAP1, ATF5, ATF7IP, ATG101, ATG12, ATG3, ATOX1, ATP13A3, ATP1A1, ATP1B1, ATP2B1, ATP5MC1, ATP5MC3, ATP5MF, ATP5PD, ATP5PF, ATP6AP1, ATP6AP2, ATP6V0A2, ATP6V0B, ATP6V0D1, ATP6V0E1, ATP6V1D, ATP6V1E1, ATP6V1F, ATP6V1G1, ATXN7, AVPI1, AXL, B2M, B4GALT5, BACH1, BANP, BASP1, BATF3, BAX, BCL10, BCL11A, BCL2, BCL2A1, BCL2L11, BCL2L14, BCL3, BEX4, BHLHE40, BHLHE41, BID, BIN1, BIN2, BIRC2, BIRC3, BLK, BLNK, BLOC1S1, BLVRB, BRI3, BTAF1, BTG1, C11orf58, C12orf75, C19orf38, C1QA, C1QB, C1QC, C1orf162, C1orf21, C1orf54, C3, C3AR1, C5AR1, C5AR2, C9orf72, CA2, CADM1, CALCRL, CALHM6, CALM1, CALM3, CALR, CAMK1, CAMKK2, CAMTA1, CAP1, CAPG, CAPN2, CAPZA1, CAPZA2, CAPZB, CARD16, CARD19, CASP1, CASP10, CAST, CAVIN2, CBFA2T3, CBR1, CBX4, CBX6, CCDC107, CCDC167, CCDC174, CCDC186, CCDC28B, CCDC50, CCDC57, CCDC69, CCDC88A, CCL19, CCL20, CCL22, CCL3, CCL3L3, CCL4, CCL4L2, CCND1, CCND3, CCNG2, CCNH, CCNL1, CCR7, CCRL2, CCT2, CD14, CD1C, CD1D, CD1E, CD207, CD2AP, CD300A, CD300E, CD302, CD36, CD37, CD4, CD40, CD44, CD48, CD52, CD53, CD55, CD58, CD59, CD63, CD68, CD69, CD74, CD79B, CD81, CD83, CD84, CD86, CD9, CD99, CDC42, CDC42EP2, CDC42EP3, CDK9, CDKN1A, CDKN1C, CDKN2D, CDYL, CEBPB, CEBPD, CENPC, CEP170, CEP350, CERS6, CFAP119, CFAP410, CFD, CFL1, CFLAR, CFP, CHAF1A, CHCHD1, CHCHD2, CHD1, CHD6, CHD9, CHLSN, CHMP1B, CHMP5, CHP1, CHRAC1, CHST7, CIAO2B, CIB1, CIRBP, CIRSR, CISD2, CITED2, CKB, CKLF, CKS1B, CKS2, CLEC10A, CLEC12A, CLEC2B, CLEC2D, CLEC4A, CLEC4C, CLEC4E, CLEC5A, CLEC7A, CLEC9A, CLIC1, CLIC2, CLIC3, CLN8, CLNK, CMIP, CMPK2, CMTM3, CMTM6, CMTM7, CNIH4, CNN2, CNOT6L, CNP, CNPY3, COA8, COBLL1, COMMD1, COMMD4, COMMD6, COMMD9, COMT, COPE, CORO1A, CORO1B, CORO1C, CORO7, COTL1, COX14, COX5A, COX5B, COX6B1, COX6C, COX7A2, COX7B, COX7C, COX8A, COXFA4L3, CPM, CPNE3, CPVL, CREB3L2, CREBL2, CREG1, CRELD2, CREM, CRIP1, CRTAP, CSF1R, CSF2RA, CSF2RB, CSGALNACT2, CST3, CST7, CSTA, CSTB, CTNND1, CTSA, CTSB, CTSC, CTSD, CTSH, CTSL, CTSS, CTSZ, CUL1, CUX1, CXCL10, CXCL16, CXCL2, CXCL3, CXCL8, CXCL9, CXCR3, CXCR4, CYB561A3, CYBA, CYBB, CYC1, CYFIP2, CYRIA, CYRIB, CYSTM1, CYTH4, CYTIP, DAAM1, DAB2, DAPP1, DBI, DBNL, DCK, DCTN4, DCXR, DDIT4, DDOST, DDX17, DDX24, DDX27, DDX3X, DDX42, DDX5, DEDD2, DEGS1, DEK, DENND10, DENND1B, DERL2, DERL3, DFFA, DLGAP4, DMXL2, DNAAF1, DNAJB9, DNAJC15, DNASE1L3, DNASE2, DNMBP, DOCK4, DOK2, DPM3, DPP7, DPYD, DRAP1, DSE, DSTN, DUSP1, DUSP2, DUSP22, DUSP23, DUSP4, DUSP5, DUSP6, DUT, DYNC1H1, DYNLT1, EBI3, ECHS1, EDEM1, EDF1, EEF1A1, EEF1B2, EEF1D, EEF2, EFHD2, EGLN3, EGR1, EHD1, EIF1, EIF2AK2, EIF3I, EIF3J, EIF3K, EIF4A2, EIF4A3, EIF4E, EIF4G1, EIF5A, EIF5B, ELF1, ELOB, ELOC, EMP3, ENO1, ENSA, ENTPD1, ENTPD4, EPB41L2, EPB41L3, EPSTI1, ERAP2, ERCC1, EREG, ERH, ERICH1, ERN1, ERP29, ETHE1, ETS2, ETV3, ETV5, ETV6, EVI2B, EVL, EZR, FAABTP, FABP5, FADS1, FAM162A, FAM177A1, FAM53C, FBL, FBP1, FBXW11, FCAR, FCER1A, FCER1G, FCGR1A, FCGR2A, FCGR2B, FCGR3A, FCGRT, FCHSD2, FCN1, FERMT3, FFAR2, FGL2, FGR, FIBP, FILIP1L, FIS1, FKBP1A, FKBP3, FKBP8, FLT3, FMNL1, FNBP1, FNIP2, FOS, FOSB, FOSL2, FOXN3, FOXO3, FPR1, FPR2, FPR3, FRMD4B, FRYL, FSCN1, FTH1, FTL, FUCA1, FUOM, FUS, FUZ, FXYD5, FYB1, FYTTD1, G0S2, G3BP2, GAB1, GABARAPL1, GABARAPL2, GADD45B, GAK, GALNT2, GAPDH, GAPT, GAS6, GATAD2B, GBP1, GBP2, GBP4, GCA, GCH1, GCSAM, GEM, GFOD1, GGCT, GGNBP2, GK, GLIPR1, GLIPR2, GLRX, GLUL, GM2A, GMFG, GMPR, GNA12, GNA15, GNAI2, GNB2, GNB4, GNB5, GNG5, GNG7, GNL3, GNS, GOLGA4, GPAT3, GPBP1, GPCPD1, GPM6B, GPNMB, GPR132, GPR137B, GPR157, GPR183, GPR65, GPX1, GPX4, GRB2, GRINA, GRK2, GRK3, GRN, GRSF1, GSN, GSTO1, GSTP1, GTF3C6, GTPBP1, GUK1, GUSB, GYPC, GZMB, H1-2, H2AC20, H2AC6, H2AC8, H2AZ1, H2BC21, H3-3B, H4C3, HACD4, HAVCR2, HBEGF, HCK, HCLS1, HCST, HDAC2, HDAC9, HERC5, HERPUD1, HES4, HEXA, HEXB, HEXIM1, HIF1A, HIGD1A, HINT1, HLA-A, HLA-B, HLA-C, HLA-DMA, HLA-DMB, HLA-DOA, HLA-DOB, HLA-DPA1, HLA-DPB1, HLA-DQA1, HLA-DQB1, HLA-DRA, HLA-DRB1, HLA-DRB5, HLA-E, HLA-F, HMGA1, HMGB1, HMGB2, HMGN1, HMGN2, HMGN3, HMOX1, HMSD, HNMT, HNRNPA0, HNRNPA2B1, HNRNPA3, HNRNPC, HNRNPUL1, HPRT1, HSBP1, HSDL2, HSH2D, HSP90AB1, HSP90B1, HSPB1, HSPE1, HSPH1, HVCN1, HYOU1, ICAM2, ICOSLG, ID2, IDH2, IDH3A, IDO1, IDS, IER2, IER3, IER3IP1, IER5, IFI16, IFI27, IFI30, IFI35, IFI44, IFI44L, IFI6, IFIH1, IFIT1, IFIT2, IFIT3, IFITM1, IFITM2, IFITM3, IFNGR2, IFT25, IGF2R, IGSF6, IK, IKZF1, IL10RA, IL12B, IL13RA1, IL15, IL18, IL1A, IL1B, IL1R2, IL1RAP, IL1RN, IL2RG, IL32, IL3RA, IL4I1, IL7R, ILF2, INPP4A, INSIG1, INTS14, INTS6, IQGAP1, IRAK3, IREB2, IRF2BP2, IRF4, IRF7, IRF8, ISCA1, ISG15, ISG20, ISOC2, IST1, ITGAE, ITGAL, ITGAX, ITGB2, ITM2B, ITM2C, IVNS1ABP, JAML, JCHAIN, JMJD1C, JPT1, JUN, JUNB, JUND, KCNMB1, KCTD12, KCTD5, KDELR2, KDM2B, KDM6B, KDSR, KIAA1191, KIF2A, KIN, KLF13, KLF4, KLF6, KLF9, KLHDC4, KLHL6, KPNA2, KPNB1, KRT10, KTN1, KYNU, LACTB, LAD1, LAIR1, LAMP1, LAMP3, LAMP5, LAMTOR1, LAMTOR2, LAMTOR5, LAP3, LAPTM4A, LAPTM5, LAT2, LCP1, LCP2, LDHA, LDLRAD4, LEPROTL1, LGALS1, LGALS2, LGALS3, LGALS3BP, LGALS9, LGMN, LILRA1, LILRA2, LILRA4, LILRA5, LILRB2, LILRB3, LILRB4, LIMCH1, LIMD2, LIMS1, LIPA, LITAF, LMNA, LMNB1, LPAR6, LPCAT1, LPCAT2, LPIN1, LPP, LPXN, LRCH3, LRPAP1, LRR1, LRRC25, LRRC26, LRRFIP1, LSM5, LSP1, LST1, LTB, LUC7L3, LUZP1, LY6E, LY75, LY86, LY9, LY96, LYN, LYST, LYZ, M6PR, MACC1, MACF1, MACO1, MAFB, MAFF, MALT1, MANF, MAP1A, MAP3K13, MAP3K8, MAP4, MAP4K1, MAPK14, MAPK6, MAPK7, MARCKS, MARCKSL1, MBD2, MBD4, MCL1, MCM5, MCOLN2, MCUB, MDM4, MEAF6, MED17, MED26, MEF2A, MEF2C, MFSD1, MGAT1, MGLL, MGST2, MGST3, MICOS10, MID1IP1, MIF, MKRN1, MMD, MMP14, MNAT1, MNDA, MOB1A, MORF4L1, MORF4L2, MPEG1, MPG, MPST, MRC1, MREG, MRPL36, MRPL52, MRPL55, MRPS18C, MRPS33, MS4A4A, MS4A6A, MS4A7, MSN, MT-ATP6, MT-CO1, MT-CO2, MT-CO3, MT-CYB, MT-ND1, MT-ND2, MT-ND3, MT-ND4, MT-ND4L, MT-ND5, MT1X, MT2A, MTERF4, MTF1, MTHFD2, MTPN, MTSS1, MVP, MX1, MX2, MXD1, MXD4, MYADM, MYBL2, MYDGF, MYL12A, MYL12B, MYL6, MYO1F, MYO1G, MZB1, MZT2A, N4BP2L1, NAA20, NAA25, NAAA, NABP1, NACA, NACA2, NADK, NAGK, NAMPT, NANS, NAP1L1, NAPA, NAPG, NAV1, NBDY, NCBP2, NCBP3, NCF1, NCF2, NCOA4, NCOA7, NCOR2, NDE1, NDRG2, NDUFA12, NDUFA13, NDUFA2, NDUFA6, NDUFB2, NDUFB3, NDUFB8, NDUFS4, NDUFS5, NDUFS8, NECTIN2, NEDD9, NEK6, NEK8, NET1, NFAT5, NFE2L1, NFIC, NFKBIA, NFKBIZ, NFX1, NGLY1, NHP2, NIBAN1, NIBAN3, NINJ1, NIPBL, NKG7, NLRP3, NME1, NME4, NMI, NMRK1, NOP10, NOP53, NOP58, NOPCHAP1, NPC2, NPIPB5, NPM1, NQO2, NR3C1, NR4A2, NR4A3, NRDC, NRP2, NSMCE3, NSMCE4A, NSUN2, NT5C3A, NUB1, NUCB2, NUCKS1, NUDT14, NUDT16, NUDT3, NUMB, NUP214, OAS1, OAS2, OAS3, OASL, OAZ1, OAZ2, OCIAD1, OCIAD2, OFD1, OGFRL1, OLR1, OPTN, ORAI2, OSBPL8, OSM, OSTF1, OTULINL, P2RX1, P2RY1, P2RY14, P2RY6, P4HB, PABPC1, PABPC4, PACSIN2, PADI2, PAG1, PAIP2, PAK1, PAPOLA, PARK7, PARP10, PARP14, PARP9, PARVB, PAXBP1, PAXX, PBDC1, PBX2, PBX3, PCBD1, PCBP1, PCGF5, PCM1, PCNP, PCNX4, PDCD10, PDCD4, PDCD6, PDE7A, PDGFB, PDIA3, PDIA6, PDLIM7, PEA15, PEBP1, PECAM1, PEDS1, PELI1, PET100, PFDN5, PFKFB3, PFN1, PGAM1, PGK1, PHACTR1, PHB1, PHB2, PHEX, PHLDA2, PHPT1, PHTF1, PHYKPL, PICALM, PIK3CB, PILRA, PIM2, PIM3, PKIB, PKM, PLA2G7, PLAC8, PLAU, PLAUR, PLBD1, PLD4, PLEK, PLEK2, PLEKHO1, PLIN2, PLK3, PLP2, PLSCR1, PLXDC2, PLXNC1, PMEPA1, PMP22, PNISR, PNMA1, PNP, PNRC1, POGLUT1, POLB, POLG, POLR1F, POLR2A, POLR2I, POLR2J, POMP, POU2F2, PPA1, PPDPF, PPHLN1, PPIA, PPIB, PPIF, PPM1F, PPM1K, PPP1CA, PPP1R14A, PPP1R14B, PPP1R15A, PPP1R2, PPP1R3B, PPP4C, PPP6R1, PPT1, PQBP1, PRCP, PRDM1, PRDX1, PRDX3, PRDX6, PRELID1, PRKACA, PRKCB, PRMT9, PROC, PRR13, PRRG4, PRXL2A, PSAP, PSIP1, PSMA1, PSMA2, PSMA3, PSMA4, PSMA5, PSMA7, PSMB1, PSMB2, PSMB3, PSMB6, PSMB8, PSMB9, PSMC2, PSMC3, PSMC4, PSMD7, PSME1, PSME2, PSTPIP2, PTCRA, PTGDS, PTGER2, PTGES2, PTGES3, PTGS2, PTMA, PTMS, PTPN1, PTPN2, PTPN6, PTPRC, PTPRE, PTPRS, PTRHD1, PTTG1IP, PTX3, PXK, PYCARD, PYURF, RAB10, RAB11FIP1, RAB18, RAB20, RAB29, RAB31, RAB32, RAB40B, RAB5IF, RAB7A, RAB7B, RAB8B, RAB9A, RABGAP1L, RABGEF1, RAC1, RAC2, RACK1, RALA, RALGAPA1, RALGDS, RALY, RAMP1, RAN, RANBP1, RANBP2, RAP1A, RAP1B, RASD1, RASGEF1B, RASGRP2, RASGRP3, RASSF4, RB1, RBBP8, RBM38, RBM39, RBMX, RBPJ, RBX1, RCC2, RDX, RELB, RELT, REPIN1, RERE, RFTN1, RGCC, RGS1, RGS10, RGS12, RGS19, RGS2, RHEB, RHEX, RHOA, RHOB, RHOC, RHOG, RHOH, RILPL2, RIN2, RIN3, RIPK2, RIPOR2, RNASE6, RNASET2, RNF11, RNF126, RNF13, RNF130, RNF138, RNF141, RNF144B, RNF149, RNF168, RNF187, RNF213, RNH1, RPAIN, RPL10, RPL10A, RPL11, RPL13, RPL13A, RPL15, RPL17, RPL21, RPL22L1, RPL23, RPL23A, RPL27, RPL3, RPL30, RPL31, RPL32, RPL34, RPL35, RPL35A, RPL36A, RPL37, RPL37A, RPL4, RPL6, RPL7, RPL7A, RPL8, RPL9, RPLP0, RPS10, RPS11, RPS12, RPS13, RPS14, RPS15A, RPS18, RPS19, RPS19BP1, RPS20, RPS23, RPS25, RPS26, RPS27, RPS27A, RPS27L, RPS28, RPS3, RPS3A, RPS4X, RPS5, RPS6, RPS6KA4, RPS7, RPS8, RPS9, RPSA, RRAGC, RRAS, RRBP1, RSAD2, RTCB, RTF1, RTN4, RUBCN, RUBCNL, RUNX1, RUNX2, RUNX3, RYBP, S100A10, S100A11, S100A4, S100A6, S100A8, S100A9, S100B, SAMD4B, SAMD9L, SAMSN1, SAP18, SAP30BP, SAR1B, SARAF, SAT1, SCAF11, SCAMP2, SCARB2, SCN9A, SCP2, SCPEP1, SCT, SDCBP, SDF2L1, SDHD, SDS, SDSL, SEC11A, SEC31A, SEC61B, SEC61G, SEL1L3, SELENOH, SELENOS, SELL, SELPLG, SEMA7A, SEPHS1, SERF2, SERINC1, SERP1, SERPINA1, SERPINB1, SERPINF1, SERPINF2, SFMBT2, SFPQ, SFT2D2, SGK1, SGSM3, SH3BGRL, SH3BGRL3, SH3BP2, SH3BP5, SHD, SHTN1, SIAH2, SIDT1, SIGLEC10, SINHCAF, SIRPA, SIT1, SIVA1, SKAP2, SLA, SLAMF7, SLC11A1, SLC15A4, SLC16A3, SLC20A1, SLC25A28, SLC25A37, SLC25A45, SLC25A6, SLC2A1, SLC2A3, SLC2A6, SLC31A2, SLC35E1, SLC35F3, SLC38A1, SLC38A2, SLC43A2, SLC6A6, SLC7A11, SLC7A5, SLC7A7, SLC8A1, SLCO5A1, SLIRP, SLU7, SMAP2, SMARCE1, SMC6, SMCHD1, SMG1, SMIM19, SMIM26, SMIM3, SMIM5, SMPD3, SMS, SNN, SNRPD1, SNRPE, SNRPF, SNRPG, SNRPN, SNX10, SNX18, SNX3, SNX8, SOAT1, SOCS3, SOD2, SOX4, SPAG9, SPART, SPATA13, SPATS2L, SPCS1, SPCS3, SPEN, SPI1, SPIB, SPINT2, SPN, SPNS3, SPON2, SPP1, SPPL2A, SPRED2, SQLE, SQOR, SRGAP1, SRGAP2C, SRGN, SRI, SRP14, SRRM1, SRSF3, SRSF5, SRSF7, SSB, SSBP1, SSH2, SSNA1, SSR1, SSR3, SSR4, ST14, ST3GAL4, ST3GAL5, ST6GALNAC4, ST8SIA4, STAP1, STAT1, STAT4, STK17B, STK4, STMN1, STMP1, STOM, STX11, STXBP2, SUB1, SULT1A1, SUMO3, SUN2, SUSD3, SVBP, SVIP, SYAP1, SYF2, SYNGR2, TACSTD2, TAGAP, TAGLN2, TALDO1, TAMALIN, TANK, TAP1, TAP2, TAPBP, TAX1BP3, TBC1D1, TBC1D4, TBC1D9, TBCB, TBXAS1, TCEAL4, TCF25, TCF4, TCF7L2, TCL1A, TENT4A, TERF1, TES, TESC, TFDP2, TFPT, TGFB1, TGFBI, TGFBR1, TGIF1, THEMIS2, TICAM1, TIFAB, TIGAR, TIMM13, TIMM8B, TIMP1, TKT, TLE4, TLR2, TLR4, TM6SF1, TMBIM1, TMBIM4, TMBIM6, TMC8, TMED10, TMED9, TMEM109, TMEM123, TMEM14A, TMEM14B, TMEM14C, TMEM154, TMEM176A, TMEM176B, TMEM219, TMEM51, TMEM70, TMEM9B, TMIGD2, TMPO, TMSB10, TMSB4X, TMT1A, TMUB1, TNF, TNFAIP2, TNFAIP3, TNFAIP6, TNFAIP8, TNFRSF14, TNFRSF1A, TNFRSF1B, TNFRSF21, TNFRSF9, TNFSF10, TNFSF12, TNFSF13B, TNIP2, TNNI2, TOB2, TOMM7, TOPORS, TOR3A, TOX2, TPI1, TPM2, TPM3, TPM4, TPMT, TPPP3, TPRA1, TPRKB, TPT1, TRABD, TRADD, TRAF4, TRAPPC1, TREM1, TREM2, TRIM22, TRIP10, TRPM7, TSPAN13, TSPAN3, TSPAN31, TSPAN33, TSPO, TSPYL2, TSTD1, TTC17, TTC3, TTF2, TUBA1A, TUBA1B, TUBA1C, TUBB, TUBB2A, TUBB6, TUT4, TWF2, TXN, TXNDC17, TXNIP, TYMP, TYROBP, U2AF1L4, UBAC2, UBB, UBD, UBE2A, UBE2D1, UBE2D3, UBE2E2, UBE2F, UBE2J1, UBE2L6, UBE2R2, UBE2Z, UBL5, UBL7, UBXN4, UCHL3, UCP2, UGCG, UNC119, UPF2, UPF3A, UPP1, UQCC2, UQCC5, UQCR10, UQCR11, UQCRB, UQCRC1, UQCRQ, USF2, USP11, USP12, USP15, USP18, USP36, USP47, USP53, UTRN, UVRAG, VAC14, VAMP5, VAMP8, VAPA, VASH2, VASP, VAV1, VCAN, VCP, VDAC1, VDAC2, VEGFA, VEGFB, VIM, VMP1, VNN1, VOPP1, VPS29, VPS35, VPS36, VPS37B, VSIG4, VSIR, WARS1, WASF2, WDFY2, WDFY4, WDR83OS, WHAMM, WIPF1, XAF1, XCR1, YBX1, YBX3, YPEL5, YTHDC1, YWHAB, YWHAH, YWHAQ, ZBTB1, ZBTB10, ZBTB16, ZBTB18, ZBTB21, ZBTB7A, ZC3H11A, ZC3HAV1, ZCCHC8, ZDHHC12, ZDHHC17, ZDHHC4, ZEB2, ZFAND5, ZFAT, ZFP36, ZFP36L1, ZFP36L2, ZFYVE16, ZMIZ1, ZMYM2, ZMYM4, ZNF10, ZNF22, ZNF267, ZNF331, ZNF385A, ZNF428, ZNF703, ZNF706, ZNF891, ZNF92, ZYX

Column: 41467_2022_29516_MOESM5_ESM.xlsx-Sheet1-Bulk_RNAseq_cDC2_Differentially_expressed_genes_DEG_between_Blood_and_Tumor_cDC2_at_FDR_0_1
Caption: In our phenotypic study of HNSCC-infiltrating DC, we identified PD-L1highICOSLlow cDC**2**  Supplementary Data 2
Genes (795): A2M, ABCA1, ABHD12B, ABHD14B, ABHD4, ACHE, ACOT7, ACSL4, ACTA2, ACVR1C, ADAM12, ADAM15, ADAM19, ADAMDEC1, ADCY9, ADORA2A, ADRA2B, ADTRP, AFDN, AGTRAP, AKIRIN2, ALOX5AP, ALPK2, AMOTL1, ANGPTL4, ANKHD1-EIF4EBP3, ANKLE1, ANKRD33B, ANKRD37, ANKRD55, ANO5, ANTXR2, ANXA3, AOC1, APOBEC2, APOBEC3F, APOL4, APOM, AQP9, ARAP2, ARHGAP10, ARHGAP18, ARHGEF10L, ARID5A, ARID5B, ARL5B, ARL6IP1, ARL8B, ARMH1, ARNT2, ARPP19, ATF3, ATP11A, AURKA, AXL, BAG3, BBS10, BCL2A1, BCL2L11, BCL2L14, BCL3, BEND3, BHLHE40, BICDL1, BIRC3, BLVRB, BMAL2, BMP1, BTBD6, BYSL, C1QA, C1QB, C1QC, C3, C3orf62, C5, CA14, CA2, CADM1, CAMK1D, CAMKMT, CAPN12, CASP5, CBLB, CC2D2A, CCL17, CCL19, CCL2, CCL20, CCL22, CCL3, CCL3L1, CCL4, CCND1, CCR7, CCSER2, CD1A, CD200, CD207, CD22, CD274, CD3D, CD3E, CD40, CD55, CD58, CD69, CD70, CD80, CD83, CDC42EP2, CDH17, CDK2, CDKL1, CDKN1A, CDKN1C, CELF6, CENPP, CEP152, CEP295NL, CETP, CFLAR, CHAMP1, CHD2, CHD7, CHD9, CHMP1B, CHORDC1, CHST6, CIROZ, CIT, CKS2, CLDN1, CLDND1, CLEC12B, CLEC16A, CLEC1B, CLEC4C, CLEC5A, CMTM1, CMTM7, CNN3, COL1A1, COXFA4L3, CPT2, CRLF2, CRLS1, CRTAP, CSF2, CSF2RA, CST7, CXADR, CXCL1, CXCL10, CXCL11, CXCL16, CXCL2, CXCL3, CXCL8, CXCL9, CYB561D1, CYP2S1, CYP4V2, CYRIA, CYTIP, DAPP1, DBNDD2, DCAF17, DCAF4, DDX28, DDX51, DEPP1, DHRS11, DLEC1, DLGAP4, DLL4, DNAH1, DNAJA1, DNAJA4, DNAJB1, DNAJB14, DNAJB4, DNAJB9, DOCK4, DPP9, DRAM1, DSC2, DSG2, DUS4L, DUSP1, DUSP10, DUSP2, DUSP4, DUSP5, EBF4, EBI3, ECE1, EDEM1, EFHB, EGR2, EHD1, EIF4A3, EML6, ENC1, ENG, ENO3, ENPP2, ENTPD1, EOLA2, EPOP, EPX, ERGIC2, ETV3, ETV3L, EZH2, F3, FABP3, FAM110A, FAM111B, FAM117B, FAM149A, FAM167A, FAM221B, FAM81A, FAM90A1, FBXO27, FBXO33, FBXO40, FCGBP, FCGR3A, FCN1, FCN2, FILIP1L, FLOT1, FLT1, FLT3LG, FLYWCH1, FMNL2, FMNL3, FN1, FNIP2, FOSB, FPR3, FSCN1, FSD1L, FSTL1, FUT1, FUT8, FXYD2, G0S2, GABRR2, GADD45A, GADD45B, GADD45G, GALM, GARNL3, GAS7, GCC2, GCM1, GCSAM, GEM, GEMIN4, GFRA2, GINS3, GJB2, GK, GK3, GKAP1, GLA, GLS, GLYATL2, GMEB1, GNAO1, GNLY, GNPDA2, GOLGA8A, GOLM1, GPAM, GPBAR1, GPBP1, GPC5, GPNMB, GPR132, GPR137B, GPR153, GPR157, GPR183, GPR31, GPR68, GPR82, GPR84, GPR85, GPT2, GPX3, GRAMD1A, GRINA, GRIP1, GRM7, GSDME, GSN, GSTM3, GTF2IRD1, H2AX, H2AZ1, HAPLN3, HAVCR2, HCAR2, HCAR3, HECA, HES1, HIVEP1, HMGCS1, HMSD, HNRNPLL, HOPX, HP, HPD, HPGDS, HSP90AA1, HSP90AB1, HSPA1A, HSPA1B, HSPA1L, HSPA2, HSPA5, HSPA6, HSPA8, HSPE1, HSPH1, ICAM1, ICOSLG, ID3, IDH2, IDO1, IDO2, IER3, IER5, IFRD1, IFT43, IGSF3, IGSF8, IL12B, IL1A, IL1B, IL1R1, IL1RAP, IL1RN, IL21R, IL22RA2, IL23A, IL2RA, IL32, IL4I1, IL4R, IL7R, INHBA, INPP5E, INSIG1, IPMK, IPO13, IPO4, IQGAP3, IRAK2, IRF4, IRF8, ITGB1, ITGB8, ITIH1, ITPR3, JMJD6, JOSD1, JUN, JUNB, JUND, KCND1, KCNMB1, KCNN1, KCTD3, KDM6B, KHK, KIAA0753, KLF6, KLRG1, KMT2A, KPNA2, KRT13, KRT16, KRT17, KYNU, L3MBTL1, LAD1, LAMB2, LAMP3, LBH, LDHA, LDLRAD3, LDLRAD4, LILRA4, LIPT1, LMBRD1, LMF1, LMNA, LMO2, LPIN3, LPL, LRP1, LRP1B, LRRC25, LRRC69, LSMEM1, LTA, LTB, LUZP1, LY6D, LY86, MACC1, MAFF, MALT1, MAMLD1, MAP1LC3C, MAP3K13, MAP3K7CL, MAPK9, MARCKS, MARCKSL1, MCOLN2, MELK, MELTF, MERTK, MGLL, MLYCD, MMD, MMP1, MMP12, MMP19, MMP3, MMP9, MOB1B, MORC4, MOSPD2, MPEG1, MPO, MREG, MROH6, MS4A2, MSRB2, MTHFD2, MTMR11, MXD1, MYBPC1, MYC, MYCL, MYLIP, MYO1A, MYO1C, NABP1, NAGPA, NAPRT, NASP, NAV1, NCCRP1, NCOR2, NCS1, NDUFAF6, NECTIN1, NECTIN2, NEGR1, NEK6, NEURL1, NFIB, NFKB1, NFKBIA, NFKBID, NFKBIZ, NGFR, NHS, NINJ1, NMNAT3, NOCT, NOS1, NPR1, NR4A1, NR4A3, NRARP, NRP2, NUB1, NUP62, NUP98, OLFML2A, OLR1, OPTN, ORC1, OSR2, P4HA2, PADI6, PAF1, PALLD, PAQR3, PARM1, PC, PCLAF, PCSK5, PDCD1LG2, PDE4B, PDGFA, PDGFB, PDK2, PFKFB4, PHLDA1, PHLDA2, PHLDB1, PHTF1, PIEZO2, PIM2, PIM3, PKD2, PLA1A, PLA2G4A, PLAT, PLAU, PLAUR, PLCB1, PLCXD2, PLD3, PLEK2, PLEKHG1, PLGRKT, PMEPA1, PNMA1, PNRC1, POGLUT1, POLR2A, POR, POU6F1, PPA1, PPARD, PPBP, PPFIA4, PPP1R15A, PPP1R15B, PPP2R2B, PPP2R2D, PRDM1, PRICKLE4, PRMT6, PRMT9, PRSS36, PSD3, PSKH1, PTGS2, PTP4A3, PTPRG, PTPRS, PTX3, PVR, RAB30, RAB3A, RAB5B, RAB8B, RAB9A, RAD9B, RALA, RAMP1, RAPGEF1, RAPGEF4, RASAL1, RASSF5, RCCD1, RELB, RGPD3, RGPD4, RGPD5, RGS1, RGS12, RGS16, RHOBTB1, RIPOR2, RND1, RNF122, RNF135, RNF19B, RNF43, RPGRIP1, RPH3A, RPUSD1, RRAD, RRAGA, RRAGD, RRM2, RUNX3, RWDD2A, S100A9, S100B, S1PR1, S1PR2, SAT1, SC5D, SCAPER, SCARF1, SCN7A, SDC4, SDK2, SELENOK, SELENOM, SELL, SEMA3A, SEMA6B, SEMA7A, SERPINB9, SERPINE3, SERPINF1, SERPINH1, SETD1A, SETMAR, SFXN2, SGCA, SH2D3A, SHISA2, SHISAL2A, SIAH1, SINHCAF, SKIL, SLAMF1, SLC16A10, SLC16A9, SLC22A23, SLC27A3, SLC2A3, SLC30A4, SLC44A1, SLC5A6, SLC67A2, SLC7A11, SLC9C1, SLCO2B1, SLCO5A1, SLITRK4, SMARCD3, SMC4, SMG8, SMPDL3B, SNAI1, SNTB1, SNTB2, SNX25, SNX8, SOCS1, SOCS2, SOCS3, SOD2, SOX4, SPECC1L, SPP1, SPRED2, SRSF12, SRSF3, ST3GAL5, ST8SIA1, ST8SIA4, STAR, STARD5, STAT4, STMN3, STRIP2, SUCNR1, SULT1A2, SYCE1, SYK, SYNPO, SYNPO2, SYTL1, TAB3, TAC3, TAMALIN, TARP, TBC1D17, TBC1D4, TCF19, TCF3, TCF7, TEKT5, TENT5C, TES, TFAP2C, TFRC, THAP11, TIMP1, TLCD2, TLE1, TLR3, TM2D2, TMCC3, TMEM120B, TMEM150C, TMEM163, TMEM176A, TMEM176B, TMEM203, TMEM250, TMEM42, TMEM54, TMSB4Y, TMT1B, TNF, TNFAIP1, TNFAIP3, TNFAIP6, TNFAIP8, TNFRSF11A, TNFRSF11B, TNFRSF25, TNFRSF9, TNFSF14, TNFSF4, TNIP3, TNNI1, TOE1, TOR4A, TPX2, TRAF1, TRAM2, TREML1, TRIM26, TRIP10, TRIP12, TROAP, TRPC6, TRUB2, TSC22D1, TSC22D2, TSEN54, TSPAN15, TSPAN32, TTF2, TTL, TUBB, TUBB2B, TULP2, TVP23A, TXN, TXNIP, UBD, UBE2F, UBXN10, UCK1, UHRF2, UNC119B, UPB1, UQCC4, VASH1, VASP, VCAM1, VEGFA, VIM, VMO1, VPS18, VPS37B, VTN, WDR24, WDR90, WNT5A, YLPM1, YWHAH, ZBTB10, ZC3H12A, ZC4H2, ZEB1, ZFAND2A, ZFP36, ZFP36L1, ZIK1, ZNF165, ZNF236, ZNF267, ZNF283, ZNF287, ZNF32, ZNF331, ZNF395, ZNF418, ZNF461, ZNF487, ZNF549, ZNF551, ZNF552, ZNF585B, ZNF689, ZNF75D, ZNF782, ZNF808, ZNF835, ZNF93, ZSCAN2, ZSCAN21, ZSWIM4
